Paper: PMC11609718
Gene lists read by software from the paper's tables and supplementary files (Rummagene). Names were converted to human gene symbols, whatever the organism studied; row order is not kept.

Column: SC-016-D4SC07410F-s001.pdf-32-C11
Genes (6): C4A C6 C5 C3 SUPT20H C2

Column: SC-016-D4SC07410F-s001.pdf-32-C12
Genes (7): SUPT20H C7 PLAC8 C6 C3 C4A C5

Column: SC-016-D4SC07410F-s001.pdf-32-C11_1
Genes (5): SUPT20H C7 C2 PLAC8 C5
